Gene lists read by software from the paper's tables and supplementary files (Rummagene). Names were converted to human gene symbols, whatever the organism studied; row order is not kept.

Genes (11): EHBP1, HNF1B, CTBP2, DAB2IP, MSMB, SLC22A3, CDH13, JAZF1, MINPP1, LMTK2, IL16
Column: v1.xml-Table_1-Unnamed_1

Paper: PMC3110616
